Paper: PMC8805279
Gene lists read by software from the paper's tables and supplementary files (Rummagene). Names were converted to human gene symbols, whatever the organism studied; row order is not kept.

Column: 40001_2022_Article_638.nxml--Gene
Caption: Merely the number of nominally significant association (10–5 < p ≤ 0.05) increases to 1**2**  Significantly associated AhR/Wnt-markers within never and ever smokersORAHRAxin2FRZBDKK2SFRP4DKK4
Genes (5): FRZB, DKK4, AHR, SFRP4, DKK2
